Paper: PMC11678901
Source: Rummagene, which extracts columns of genes from supplementary tables. Genes are given as human symbols even where the study used another organism, and not in the table's order.

Column: insects-15-00960.nxml-Table_3-Region
Genes (13): MT-ATP6, MT-ATP8, MT-CO1, MT-CO2, MT-CO3, MT-CYB, MT-ND1, MT-ND2, MT-ND3, MT-ND4, MT-ND4L, MT-ND5, MT-ND6
